Paper: PMC4428558
Source: Rummagene, which extracts columns of genes from supplementary tables. Genes are given as human symbols even where the study used another organism, and not in the table's order.

Column: v1.xml-Table_1-Gene
Genes (5): DCDC2, TDP2, DNAAF4, KIAA0319, FOXP2
